Source: Rummagene, which extracts columns of genes from supplementary tables. Genes are given as human symbols even where the study used another organism, and not in the table's order.

Genes (5): IL6, RUNX2, ACTB, ALPL, GAPDH
Column: mmc1.docx-0-Gene

Paper: PMC12803813
